Source: Rummagene, which extracts columns of genes from supplementary tables. Genes are given as human symbols even where the study used another organism, and not in the table's order.

Genes (567): AATF, ABL1, ACAA2, ACKR3, ACVR1, ACVR1B, ADORA1, AEN, AGT, AGTR2, AIFM1, AKT1, ANXA6, APAF1, APPL1, AR, ARHGEF2, ARL6IP5, ARMC10, ARRB2, ASAH2, ATF3, ATF4, ATM, ATP2A1, ATP2A3, ATP5IF1, AVP, BAD, BAG3, BAG5, BAG6, BAK1, BAX, BBC3, BCAP31, BCL10, BCL2, BCL2A1, BCL2L1, BCL2L10, BCL2L11, BCL2L12, BCL2L14, BCL2L2, BCL3, BCLAF1, BDKRB2, BDNF, BECN1, BID, BIK, BIRC6, BLOC1S2, BMF, BMP4, BMP5, BMPR1B, BNIP3, BNIP3L, BOK, BRCA1, BRCA2, BRSK2, BTK, CAAP1, CASP1, CASP10, CASP12, CASP2, CASP3, CASP4, CASP5, CASP8, CASP8AP2, CASP9, CAV1, CCAR2, CCK, CD14, CD24, CD27, CD28, CD38, CD3E, CD44, CD5, CD70, CD74, CDIP1, CDKN1A, CDKN2D, CEBPB, CFLAR, CHAC1, CHCHD10, CHEK2, CIB1, CIDEB, CLU, COA8, COL2A1, CRADD, CREB3, CREB3L1, CRH, CRIP1, CSF2, CSNK2A1, CSNK2A2, CTH, CTNNA1, CTSC, CTTN, CUL1, CUL2, CUL3, CUL4A, CUL5, CX3CL1, CX3CR1, CXCL12, CYLD, CYP1B1, DAB2IP, DAP, DAP3, DAPK1, DAPK2, DAPK3, DAPL1, DAXX, DBH, DCC, DDIAS, DDIT3, DDIT4, DDX3X, DDX47, DDX5, DEDD, DEDD2, DELE1, DEPTOR, DIABLO, DIDO1, DNAJA1, DNAJC10, DNM1L, DPF2, DYRK2, E2F1, E2F2, EDA2R, EIF2AK3, ELL3, ENO1, EP300, EPHA2, EPO, ERBB3, ERCC6, ERN1, ERN2, ERO1A, ERP29, EYA1, EYA2, EYA3, EYA4, FADD, FAF1, FAIM, FAIM2, FAM162A, FAS, FASLG, FASTK, FBH1, FBXW7, FEM1B, FGA, FGB, FGF10, FGFR1, FGFR3, FGG, FHIT, FIGNL1, FIS1, FNIP2, FXN, FYN, FZD9, G0S2, GABARAP, GATA1, GATA4, GCLM, GDNF, GFRAL, GGCT, GHITM, GNAI2, GNAI3, GPER1, GPX1, GRINA, GSDME, GSK3A, GSK3B, GSKIP, GSTP1, GZMB, HDAC1, HERPUD1, HGF, HIC1, HIF1A, HINT1, HIP1, HIP1R, HIPK1, HIPK2, HMGB2, HMOX1, HNRNPK, HRAS, HRK, HSPA1A, HSPA1B, HSPB1, HTRA2, HTT, HYAL2, HYOU1, ICAM1, IFI16, IFI27, IFI27L1, IFI27L2, IFI6, IFNB1, IFNG, IGF1, IKBKE, IL12A, IL19, IL1A, IL1B, IL2, IL20RA, IL33, IL4, IL6R, IL7, INCA1, ING2, ING5, INHBA, INHBB, INS, ITGA6, ITGAM, ITGAV, ITM2C, ITPR1, ITPRIP, IVNS1ABP, JAK2, JMY, JUN, KDM1A, KITLG, KRT18, KRT8, LCK, LGALS12, LGALS3, LRRK2, LTBR, LY96, MADD, MAEL, MAGEA3, MAP2K5, MAP3K5, MAPK7, MAPK8, MAPK8IP1, MAPK8IP2, MAPK9, MARCHF7, MAZ, MCL1, MDM2, MELK, MFF, MIF, MKNK2, MLH1, MLLT11, MMP9, MNT, MOAP1, MPV17L, MSH2, MSH6, MSX1, MUC1, MUL1, MYBBP1A, NACC2, NANOS3, NBN, NCK1, NCK2, NDUFA13, NDUFS3, NFATC4, NFE2L2, NGF, NGFR, NHERF1, NKX3-1, NLE1, NME5, NMT1, NOC2L, NOG, NOL3, NONO, NOS3, NOX1, NR4A2, NUPR1, OPA1, P2RX4, P2RX7, P4HB, PAK2, PAK5, PARK7, PARP1, PARP2, PAWR, PCGF2, PDCD10, PDCD5, PDCD6, PDIA3, PDK1, PDK2, PDPK1, PDX1, PEA15, PELI3, PERP, PF4, PHIP, PHLDA3, PIAS4, PIDD1, PIH1D1, PIK3R1, PINK1, PLAGL2, PLAUR, PLEKHF1, PLSCR3, PMAIP1, PML, POLB, POU4F1, POU4F2, PPARD, PPIA, PPIF, PPM1F, PPP1CA, PPP1R13B, PPP1R15A, PPP2R1B, PPP3CC, PPP3R1, PRDX2, PRELID1, PRKCA, PRKCD, PRKDC, PRKN, PRKRA, PRODH, PSEN1, PSMD10, PSME3, PTEN, PTGIS, PTH, PTPMT1, PTPN1, PTPN2, PTPRC, PTTG1IP, PYCARD, QARS1, RACK1, RAF1, RB1, RB1CC1, RBCK1, RELA, RET, RFFL, RHOT1, RHOT2, RIPK1, RIPK3, RNF183, RNF186, RNF34, RNF41, RPL11, RPL26, RPS27L, RPS3, RPS6KB1, RPS7, RRP8, RTKN2, RTL10, S100A8, S100A9, SCG2, SCN2A, SCRT2, SELENOK, SELENOS, SENP1, SEPTIN4, SERINC3, SERPINE1, SFN, SFPQ, SFRP1, SFRP2, SGMS1, SGPL1, SGPP1, SH3RF1, SHH, SHISA5, SIAH1, SIAH2, SIRT1, SIVA1, SKIL, SLC25A5, SLC35F6, SMAD3, SNAI1, SNAI2, SNW1, SOD1, SOD2, SORT1, SP100, SRC, SRPX, SST, SSTR3, STK11, STK24, STK25, STK3, STK4, STRADB, STX4, STYXL1, SYVN1, TAF9, TAF9B, TCF7L2, TERT, TFDP1, TFDP2, TFPT, TGFB1, TGFB2, TGFBR1, THBS1, TICAM1, TICAM2, TIMM50, TIMP3, TLR3, TLR4, TM2D1, TMBIM1, TMBIM6, TMC8, TMEM102, TMEM109, TMEM117, TMEM14A, TMEM161A, TNF, TNFAIP3, TNFRSF10A, TNFRSF10B, TNFRSF10C, TNFRSF12A, TNFRSF1A, TNFRSF1B, TNFRSF25, TNFSF10, TNFSF12, TOPORS, TP53, TP53BP2, TP63, TP73, TPD52L1, TPT1, TRADD, TRAF1, TRAF2, TRAF7, TRAP1, TRIAP1, TRIB3, TRIM32, TRIM39, TXNDC12, TYROBP, UACA, UBB, UBE2K, UBE4B, UBQLN1, UMOD, UNC5B, URI1, USP28, USP47, VDAC2, VNN1, WDR35, WNT4, WWOX, XBP1, YAP1, YBX3, YWHAB, YWHAE, YWHAG, YWHAH, YWHAQ, YWHAZ, ZC3HC1, ZDHHC3, ZMYND11, ZNF205, ZNF385A, ZNF385B, ZNF622, ZSWIM2
Column: 10238_2026_2205_MOESM1_ESM.xlsx-S2-Table_S2_The_18_programmed_cell_death_PCD_gene_sets_and_their_members

Genes (51): AIM2, BAK1, BAX, CASP1, CASP3, CASP4, CASP5, CASP6, CASP8, CASP9, CHMP2A, CHMP2B, CHMP3, CHMP4A, CHMP4B, CHMP4C, CHMP6, CHMP7, CYCS, ELANE, GPX4, GSDMA, GSDMB, GSDMC, GSDMD, GSDME, GZMB, HMGB1, IL18, IL1A, IL1B, IL6, IRF1, IRF2, NLRC4, NLRP1, NLRP2, NLRP3, NLRP6, NLRP7, NOD1, NOD2, PJVK, PLCG1, PRKACA, PYCARD, SCAF11, TIRAP, TNF, TP53, TP63
Column: 10238_2026_2205_MOESM1_ESM.xlsx-S2-Unnamed_1

Genes (87): ABCC1, ACACA, ACO1, ACSF2, ACSL1, ACSL3, ACSL4, ACSL5, ACSL6, AIFM2, AKR1C1, AKR1C2, AKR1C3, ALOX12, ALOX15, ALOX5, ATG5, ATG7, ATP5MC3, BACH1, CARS1, CBS, CD44, CHAC1, CISD1, CP, CRYAB, CS, CYBB, DPP4, EMC2, FADS2, FANCD2, FDFT1, FTH1, FTL, FTMT, G6PD, GCLC, GCLM, GLS2, GOT1, GPX4, GSS, HMGCR, HMOX1, HSBP1, HSPB1, IREB2, KEAP1, LPCAT3, MAP1LC3A, MAP1LC3B, MAP1LC3C, MT1G, NCOA4, NFE2L2, NFS1, NOX1, NQO1, OTUB1, PCBP1, PCBP2, PEBP1, PGD, PHKG2, PRNP, PROM2, PTGS2, RPL8, SAT1, SAT2, SLC11A2, SLC1A5, SLC39A14, SLC39A8, SLC3A2, SLC40A1, SLC7A11, SQLE, STEAP3, TF, TFRC, TP53, VDAC2, VDAC3, ZEB1
Column: 10238_2026_2205_MOESM1_ESM.xlsx-S2-Unnamed_2

Genes (365): ABL1, ABL2, ACER2, ADRA1A, ADRB2, AKT1, AMBRA1, ATF6, ATG101, ATG13, ATG14, ATG2A, ATG2B, ATG5, ATG7, ATM, ATP13A2, ATP6V0A1, ATP6V0A2, ATP6V0B, ATP6V0C, ATP6V0D1, ATP6V0D2, ATP6V0E1, ATP6V0E2, ATP6V1A, ATP6V1B1, ATP6V1B2, ATP6V1C1, ATP6V1C2, ATP6V1D, ATP6V1E1, ATP6V1E2, ATP6V1G1, ATP6V1G2, ATP6V1H, AUP1, BAD, BAG3, BCL2, BCL2L11, BECN1, BMF, BNIP3, BNIP3L, BOK, C9orf72, CALCOCO2, CAMKK2, CAPN1, CAPNS1, CASP1, CASP3, CDC37, CDK5, CDK5R1, CHMP4A, CHMP4B, CISD2, CLEC16A, CLN3, CLU, CPTP, CSNK2A2, CTSA, CTTN, DAP, DAPK1, DAPK2, DAPK3, DAPL1, DCN, DDIT3, DDRGK1, DEPDC5, DEPP1, DHRSX, DNM1L, DRAM1, DRAM2, EEF1A1, EEF1A2, EIF2AK4, EIF4G1, EIF4G2, ELAPOR1, EP300, EPM2A, ERCC4, ERN1, EXOC1, EXOC4, EXOC7, EXOC8, FBXL2, FBXO7, FBXW7, FEZ1, FEZ2, FLCN, FOXK1, FOXK2, FOXO1, FOXO3, FTH1, FTL, FYCO1, FZD5, GAPDH, GATA4, GBA1, GFAP, GNAI3, GOLGA2, GPR137, GPR137B, GPSM1, GSK3A, GSK3B, HAX1, HDAC6, HERC1, HGF, HIF1A, HMGB1, HMOX1, HSP90AA1, HSPA8, HSPB1, HSPB8, HTR2B, HTRA2, HTT, HUWE1, IFI16, IFNG, IKBKG, IL10, IL10RA, IL4, IRGM, ITPR1, KAT5, KAT8, KDM4A, KDR, KEAP1, KIF25, KLHL22, KLHL3, LACRT, LAMP1, LAMP2, LAMP3, LAMTOR1, LAMTOR2, LAMTOR3, LAMTOR4, LAMTOR5, LARP1, LEP, LEPR, LGALS8, LRRK2, LRSAM1, LZTS1, MAP1LC3A, MAP1LC3B, MAP1LC3C, MAP3K7, MAPK15, MAPK3, MAPK8, MAPT, MCL1, MEFV, MET, MFN2, MFSD8, MID2, MLST8, MT3, MTCL1, MTCL2, MTCL3, MTDH, MTM1, MTMR3, MTMR4, MTMR8, MTMR9, MTOR, NCOA4, NEDD4, NLRP6, NOD1, NOD2, NPC1, NPRL2, NRBP2, NUPR1, OPTN, ORMDL3, OSBPL7, PAFAH1B2, PARK7, PHB2, PHF23, PIK3C2A, PIK3C3, PIK3CA, PIK3CB, PIK3R2, PIM2, PINK1, PIP4K2A, PIP4K2B, PIP4K2C, PJVK, PLEKHF1, PLK2, PLK3, POLDIP2, PRKAA1, PRKAA2, PRKAB1, PRKAB2, PRKACA, PRKAG1, PRKAG2, PRKAG3, PRKD1, PRKN, PSAP, PTPN22, PYCARD, QSOX1, RAB39B, RAB3GAP1, RAB3GAP2, RAB7A, RAB8A, RALB, RASIP1, RB1CC1, RETREG1, RETREG3, RHEB, RIPK2, RMC1, RNF152, RNF41, RNF5, ROCK1, RPTOR, RRAGA, RRAGB, RRAGC, RRAGD, RUBCN, RUFY4, SCFD1, SCOC, SEC22B, SESN1, SESN2, SESN3, SH3BP4, SH3GLB1, SIRT1, SIRT2, SLC38A9, SMCR8, SMG1, SNCA, SNRNP70, SNX32, SNX5, SNX6, SPTLC1, SPTLC2, SQSTM1, SREBF1, SREBF2, STAT3, STBD1, STING1, STK11, STUB1, SUPT5H, SVIP, SYNPO2, TAB2, TAB3, TBC1D14, TBC1D25, TBK1, TEX264, TFEB, TICAM1, TIGAR, TLK2, TMEM150A, TMEM150B, TMEM150C, TMEM39A, TMEM39B, TMEM59, TOMM7, TP53, TP53INP1, TP53INP2, TPCN1, TPCN2, TREM2, TRIB3, TRIM13, TRIM14, TRIM21, TRIM22, TRIM27, TRIM34, TRIM38, TRIM5, TRIM6, TRIM65, TRIM68, TRIM8, TRIML1, TRIML2, TSC1, TSC2, TSPO, UBA5, UBQLN1, UBQLN2, UBQLN4, UCHL1, UFC1, UFL1, UFM1, ULK1, USP10, USP13, USP30, USP33, USP36, UVRAG, VDAC1, VPS13C, VPS13D, VPS26A, VPS26B, VPS35, WAC, WASHC1, WDFY3, WDR24, WDR41, WDR6, WDR81, WIPI2, ZC3H12A, ZKSCAN3, ZMPSTE24
Column: 10238_2026_2205_MOESM1_ESM.xlsx-S2-Unnamed_3

Genes (96): AIFM1, ALOX15, BAX, BCL2, BID, BIRC2, BIRC3, CAMK2B, CAPN1, CAPN2, CASP1, CASP8, CFLAR, CHMP1A, CHMP2A, CHMP2B, CHMP3, CHMP4A, CHMP4B, CHMP4C, CHMP5, CHMP6, CHMP7, CYBB, CYLD, DNM1L, EIF2AK2, FADD, FAF1, FAS, FASLG, FTH1, FTL, GLUD1, GLUD2, HMGB1, HSP90AA1, IFNAR1, IFNAR2, IFNB1, IFNG, IFNGR1, IFNGR2, IL1A, IL1B, IL33, IRF9, JAK1, JAK2, JAK3, MAPK8, MLKL, NLRP3, PARP1, PGAM5, PLA2G4A, PPIA, PPID, PYCARD, RBCK1, RIPK1, RIPK3, RNF31, SHARPIN, SMPD1, SPATA2, SQSTM1, STAT1, STAT2, STAT3, STAT4, STAT5A, STAT5B, STAT6, TICAM1, TICAM2, TLR3, TLR4, TNF, TNFAIP3, TNFRSF10A, TNFRSF10B, TNFRSF1A, TNFSF10, TRADD, TRAF2, TRAF5, TRPM7, TYK2, USP21, VDAC1, VDAC2, VDAC3, VPS4A, XIAP, ZBP1
Column: 10238_2026_2205_MOESM1_ESM.xlsx-S2-Unnamed_4

Genes (19): ATP7A, ATP7B, CDKN2A, DBT, DLAT, DLD, DLST, FDX1, GCSH, GLS, LIAS, LIPT1, LIPT2, MTF1, NFE2L2, NLRP3, PDHA1, PDHB, SLC31A1
Column: 10238_2026_2205_MOESM1_ESM.xlsx-S2-Unnamed_5

Genes (6): ADPRS, AIFM1, HSPA1A, MIF, OGG1, RNF146
Column: 10238_2026_2205_MOESM1_ESM.xlsx-S2-Unnamed_6

Genes (12): ATG5, ATG7, BECN1, CDC42, CDH1, CTNNA1, CYBB, MYH14, RHOA, RNF146, RUBCN, UVRAG
Column: 10238_2026_2205_MOESM1_ESM.xlsx-S2-Unnamed_7

Genes (7): CAMP, ELANE, MIA, MMP1, MPO, PADI4, SLC8A1
Column: 10238_2026_2205_MOESM1_ESM.xlsx-S2-Unnamed_8

Genes (219): ABCA2, ABCB9, ACP2, ACP5, ADGRE2, AGA, AP1B1, AP1G1, AP1M1, AP1M2, AP1S1, AP1S2, AP1S3, AP3B1, AP3B2, AP3D1, AP3M1, AP3M2, AP3S1, AP3S2, AP4B1, AP4E1, AP4M1, AP4S1, ARF1, ARL8B, ARSA, ARSB, ARSG, ASAH1, ATP10B, ATP13A2, ATP6AP1, ATP6V0A1, ATP6V0A2, ATP6V0A4, ATP6V0B, ATP6V0C, ATP6V0D1, ATP6V0D2, ATP6V1H, BLK, BLOC1S1, BLOC1S2, BORCS5, BORCS6, BTK, CBL, CD164, CD300A, CD63, CD68, CD84, CHGA, CLN3, CLN5, CLNK, CLTA, CLTB, CLTC, CLTCL1, CLU, CPLX2, CTNS, CTSA, CTSB, CTSC, CTSD, CTSE, CTSF, CTSG, CTSH, CTSK, CTSL, CTSO, CTSS, CTSV, CTSW, CTSZ, DEF8, DNASE2, DNASE2B, ENTPD4, FER, FERRY3, FES, FGR, FLCN, FOXF1, FTH1, FTL, FUCA1, GAA, GAB2, GALC, GALNS, GATA2, GBA1, GCC2, GGA1, GGA2, GGA3, GLA, GLB1, GM2A, GNPTAB, GNPTG, GNS, GUSB, HDAC6, HEXA, HEXB, HGS, HGSNAT, HMOX1, HPS6, HSPA8, HYAL1, IDS, IDUA, IGF2R, IL13, IL13RA2, IL4, IL4R, KIF1B, KIT, KXD1, LAMP1, LAMP2, LAMP3, LAMTOR1, LAPTM4A, LAPTM4B, LAPTM5, LAT, LAT2, LGALS9, LGMN, LIPA, LRRK2, LYN, M6PR, MAN2B1, MANBA, MAP1LC3A, MAP6, MCOLN1, MFSD8, MILR1, MRGPRX2, MT3, MYH9, NAGA, NAGLU, NAGPA, NAPSA, NCOA4, NDEL1, NEDD4, NEU1, NPC1, NPC2, NR4A3, PDPK1, PIK3C3, PIK3CD, PIK3CG, PIP4K2A, PIP4K2B, PIP4P1, PLA2G15, PLA2G3, PLEKHM1, PLEKHM2, PPT1, PPT2, PSAP, PSAPL1, PTGDR, PTGDS, RAB34, RAB3A, RAB7A, RAC2, RUBCNL, S100A13, SCARB2, SGSH, SLC11A1, SLC11A2, SLC17A5, SMPD1, SNAP23, SNAPIN, SNX16, SNX4, SORL1, SORT1, SPAG9, SPHK2, SQSTM1, STXBP1, STXBP2, SUMF1, SYK, SYTL4, TCIRG1, TFEB, TMEM106B, TPP1, TSLIG3A, UNC13D, VAMP7, VAMP8, VPS33A, VPS33B, VPS4A, ZFYVE16
Column: 10238_2026_2205_MOESM1_ESM.xlsx-S2-Unnamed_9

Genes (6): CA9, CHUK, IKBKB, IKBKG, NFKB1, RELA
Column: 10238_2026_2205_MOESM1_ESM.xlsx-S2-Unnamed_10

Genes (23): AGER, CDK6, CSF3, CTSG, CXCL1, CXCL8, ELANE, GSDMD, HMGB1, MMP9, MPO, MYD88, NOX1, NOX3, NOX4, PADI4, PLA2G7, PRKCA, PRKCB, PRKCZ, PRTN3, TGFB1, TLR2
Column: 10238_2026_2205_MOESM1_ESM.xlsx-S2-Unnamed_12

Genes (34): ATG5, BAX, CALR, CASP1, CASP8, CD4, CD8A, CD8B, CXCR3, EIF2AK3, ENTPD1, FOXP3, HMGB1, HSP90AA1, IFNA1, IFNB1, IFNG, IFNGR1, IL10, IL17A, IL17RA, IL1B, IL1R1, IL6, LY96, MYD88, NLRP3, NT5E, P2RX7, PDIA3, PIK3CA, PRF1, TLR4, TNF
Column: 10238_2026_2205_MOESM1_ESM.xlsx-S2-Unnamed_13

Genes (321): ABHD2, ABHD4, ABL1, ADCY10, AFP, AKT1, AKT2, AKT3, ANGPTL2, ANGPTL4, ANKRD13C, ANXA5, APOBEC3G, AR, ARHGEF7, ATF4, BAD, BAG1, BAK1, BAX, BCAR1, BCL2, BCL2L1, BCL2L11, BCL2L15, BDNF, BID, BIRC3, BIRC5, BMF, BMP6, BNIP3, BNIP3L, BRAF, BRCA2, BRMS1, BSG, BST2, CALR, CASP10, CASP3, CASP6, CASP8, CASP9, CAV1, CBL, CCAR2, CCDC178, CCN1, CCN2, CCN6, CCND1, CCR7, CD151, CD24, CD36, CD44, CD63, CDCP1, CDH1, CDH2, CDH3, CDK11A, CDK11B, CDKN1A, CDKN1B, CDKN2A, CDKN3, CEACAM1, CEACAM3, CEACAM5, CEACAM6, CEBPB, CEMIP, CFLAR, CHEK2, CLDN1, CLU, COL13A1, COL4A2, CPEB2, CPT1A, CRYAB, CSNK2A1, CSPG4, CTNNB1, CTNND1, CTTN, CXCL12, CXCL8, CXCR4, CYCS, DAP3, DAPK1, DAPK2, DOCK1, E2F1, EDA2R, EDIL3, EEF1A1, EEF2K, EGF, EGFR, EIF2AK3, ELANE, ELK1, EPHA2, EPHB6, ERBB2, ETV4, EZH2, FADD, FAS, FASLG, FASN, FGF2, FN1, GDF2, GLI2, GLO1, GLUD1, GRHL2, HAVCR2, HGF, HIF1A, HK2, HMCN1, HMGA1, HMOX1, HRAS, HRC, HSP90B1, HTRA1, IFI27, IGF1, IGF1R, IL17A, IL1RAP, IL6, ILK, INHBB, IQGAP1, ITGA2, ITGA3, ITGA4, ITGA5, ITGA6, ITGA8, ITGAV, ITGB1, ITGB3, ITGB4, ITPRIP, KDM3A, KDR, KL, KLF12, KRAS, LAMA3, LAMB3, LAMC2, LATS1, LGALS1, LGALS3, LMO3, LPAR1, LRP1, LTB4R2, LTF, MAP2K1, MAPK1, MAPK11, MAPK3, MAPK8, MAVS, MCL1, MDM2, MEGF11, MET, MGAT5, MMP11, MMP13, MMP2, MMP9, MNX1, MSLN, MTA1, MTDH, MTOR, MUC1, MYBBP1A, MYC, MYH9, MYO5A, NAT1, NFE2L2, NOTCH1, NOTCH3, NOX4, NQO1, NRAS, NTF3, NTRK1, NTRK2, OLFM3, PAK1, PAK2, PAK3, PAK4, PARP1, PBK, PDCD4, PDGFB, PDGFRB, PDK4, PHLDA2, PIK3CA, PIK3CB, PIK3CG, PIK3R1, PIK3R2, PIK3R3, PIN1, PLAT, PLAU, PLAUR, PLG, PLK1, PPARG, PPP1R13B, PPP2CA, PPP2R1A, PPP2R2A, PPP2R2D, PPP2R5A, PRDX4, PRKACA, PRKCA, PRKCI, PRKCQ, PRP4K, PTEN, PTGS2, PTHLH, PTK2, PTK2B, PTK6, PTPN1, PTPN11, PTRH2, PYCARD, RAC1, RAD9A, RAF1, RANBP9, RB1, RBL2, RELA, RHOA, RHOB, RHOG, RIPK1, ROCK1, RPS6KB1, S100A4, SATB1, SDCBP, SEMA7A, SERPINA1, SESN1, SESN2, SESN3, SFN, SHC1, SIK1, SIK2, SIRPA, SIRT1, SIRT3, SKP2, SLC2A1, SMAD4, SNAI2, SOD2, SP1, SPIB, SPINK1, SRC, STAT3, STK11, TCF7L2, TGFB1, THBS1, TIMP1, TLE1, TLE5, TLN1, TLR3, TNFRSF10B, TNFRSF12A, TNFRSF1A, TNFSF10, TP53, TPM1, TRAF2, TRIM31, TSG101, TUBB3, TWIST1, UBE2C, VEGFA, VPS37A, VTN, XIAP, YAP1, YWHAZ, ZBTB7A, ZEB1, ZEB2, ZNF304, ZNF32
Column: 10238_2026_2205_MOESM1_ESM.xlsx-S2-Unnamed_14

Genes (65): ADGRG1, AKT1, ATF6, ATP23, CAMK2B, CASP3, CASP4, CASP7, CASP9, CCR4, CDK4, CDKN3, CFD, CSF1, CTDSP2, DDIT3, DSTYK, EIF2S1, ERN1, G6PC2, GPR15, GPR153, HACD2, HSPA5, HSPB8, IGF1R, INSRR, ITPR3, LCK, LPAR1, MAP2K2, MAPK1, MAPK14, MAPK8, MARK4, MCU, MKNK2, MYLK, NFKB1, NT5C, PDCD5, PDCD6IP, PEBP1, PHB1, PI4KB, PLPP2, PPP3CA, PRAG1, PRKACG, PRKAG3, RGR, RNF181, RYR1, RYR2, SSTR3, SSTR5, TAAR5, TAAR9, TNFRSF19, TNK2, TP53, UBE2U, UQCRC1, USP10, XBP1
Column: 10238_2026_2205_MOESM1_ESM.xlsx-S2-Unnamed_15

Genes (7): ARF6, CSNK2A1, GIT1, MET, MTOR, PFKFB3, RAC1
Column: 10238_2026_2205_MOESM1_ESM.xlsx-S2-Unnamed_16

Genes (23): AR, AURKA, CTNNA1, CTTN, CXCL8, DIAPH1, EZR, FOXO1, GZMB, KIF2C, LPAR2, MAP1LC3A, MCOLN1, MRTFA, MTOR, MTUS2, PCK2, PIKFYVE, PTK2, RHOA, ROCK1, TNFSF10, TP53
Column: 10238_2026_2205_MOESM1_ESM.xlsx-S2-Unnamed_17

Paper: PMC13500440
